Paper: PMC10632680
Source: Rummagene, which extracts columns of genes from supplementary tables. Genes are given as human symbols even where the study used another organism, and not in the table's order.

Column: BLOODA_ADV-2023-010887-mmc1.xlsx-Supplemental_Table_4-Unnamed_1
Caption: Supplemental Tables
Genes (27): ARID3A, B3GNT5, BSG, CBFA2T3, CHST11, CWC25, EGFL7, GRK2, LRRFIP1, NFATC1, NR2C2, NRIP1, NUP88, OAZ1, PDE4DIP, PIP4K2B, PRDM16, PTPN2, SARM1, SS18L1, ST3GAL1, SYNGR1, TFG, TMEM87A, TPM4, YWHAE, ZNF605

Column: BLOODA_ADV-2023-010887-mmc1.xlsx-Supplemental_Table_4-Unnamed_4
Caption: Supplemental Tables
Genes (24): ADGRG7, AGO2, ARHGAP23, CRK, CSNK1E, DAZAP1, GLIS2, GNAS, KLHL24, KRT24, NDRG1, PALM, PTMA, RAC2, RALBP1, RBM38, RNF126, SET, SF1, SKI, SLC66A2, TTC28, UTP18, VPS35L

Column: BLOODA_ADV-2023-010887-mmc1.xlsx-Supplemental_Table_5-Unnamed_5
Caption: Supplemental Tables
Genes (5): ARHGAP44, MLLT1, MVD, NUP88, PRB1

Column: BLOODA_ADV-2023-010887-mmc1.xlsx-Supplemental_Table_6-Unnamed_11
Caption: Supplemental Tables
Genes (21): ADGRB1, ARC, ASAP1, CEBPD, CHD7, DENND3, ELOC, FBXO32, HOOK3, KIFC2, MROH6, NDRG1, OPLAH, PHF20L1, PLEC, RDH10, SACK1H, SGK3, TRIB1, ZC3H3, ZNF34

Column: BLOODA_ADV-2023-010887-mmc1.xlsx-Supplemental_Table_7-Unnamed_11
Caption: Supplemental Tables
Genes (173): AASS, ACAP1, ACD, ADAM22, ADCK2, ADNP2, AEBP2, AGFG2, AKR1B1, AP1S1, AP4M1, ARF5, ARHGEF5, ARL2BP, ARMC10, ARPC1B, ATP5F1A, ATP6V1F, B3GNT9, B4GALT6, BCAP29, BET1, BLMH, C16orf86, C18orf21, C1QBP, CALU, CAPZA2, CARMIL2, CASD1, CASP2, CBFB, CBLL1, CCDC102B, CCDC136, CCDC42, CDH2, CDK6, CEP41, CHCHD3, CLDN15, CNTROB, COG4, COPG2, COPRS, COPS6, COQ9, CPED1, CPSF4, CREBL2, CROT, CUX1, CYP51A1, DDX19A, DDX28, DHODH, DHX33, DLD, DPEP3, DUS4L, DVL2, ELAC1, ELP2, ENKD1, EPHB4, EPHB6, ETV6, EXOC4, EXOSC6, FAM185A, FECH, FIS1, FMC1-LUC7L2, FTO, GALNT1, GATAD1, GOT2, GSTK1, HAUS1, HDHD2, HDIP1, HEBP1, IER3IP1, IFT22, IFT56, IMMP2L, IMPACT, IMPDH1, ING3, IRF5, KATNAL2, KCTD1, KEL, KIAA1328, KIAA1549, LAMTOR4, LRP6, MBLAC1, MCM7, MEST, MMP2, MOSPD3, MRPS33, NAPEPLD, NDUFA5, NLGN2, NOB1, NQO1, NUDT7, ORC5, PDAP1, PELP1, PFAS, PIK3R6, PLEKHA5, PLEKHG4, PMPCB, POLR2J, POT1, PPP1R9A, PRKAR2B, PRMT7, PUS7, RANGRF, RASA4, RBFA, RPGRIP1L, SAMD9L, SAMTOR, SDHAF3, SENP3, SETD6, SF3B3, SIAH1, SLC12A9, SLC25A35, SLC25A40, SMAD4, SMIM30, SMKR1, SMO, SND1, SRI, ST7, STMP1, SVOPL, SYCE1L, SYPL1, TAF6, TBXAS1, TEFM, TFR2, TMEM140, TMEM168, TMEM231, TMEM98, TNK1, TPGS2, TPPP3, TRIP6, TSPAN33, WASL, XAF1, ZBED8L, ZC3HAV1L, ZC3HC1, ZDHHC1, ZFP90, ZKSCAN1, ZNF277, ZNF3, ZSCAN21, ZSCAN25

Column: BLOODA_ADV-2023-010887-mmc1.xlsx-Supplemental_Table_8-Unnamed_9
Caption: Supplemental Tables
Genes (23): ADCY9, ANGPT1, CASD1, IL27RA, IMMP2L, IQSEC3, LDHB, MTMR2, NF2, ORAI2, PARP16, PIGU, ROBO1, SMARCD1, SOCS7, SORD, SPNS2, SYT1, TDRD3, TECR, TMEM87A, WWOX, ZNF736

Column: BLOODA_ADV-2023-010887-mmc1.xlsx-Supplemental_Table_9-Supplemental_Table_9_Copy_number_alterations_TCGA-AML_dataset
Caption: Supplemental Tables
Genes (32): ARC, ASAP1, CBFB, CDK6, CEBPD, CHD7, CUX1, DHODH, FBXO32, IMMP2L, ING3, IRF5, LDHB, MMP2, NQO1, RARRES2, RASA4, RDH10, SAMD9L, SGK3, SIAH1, SMAD4, ST7, TBXAS1, TNK1, TRIB1, TSPAN33, WWOX, XAF1, ZDHHC1, ZFP90, ZKSCAN1
